Gene lists read by software from the paper's tables and supplementary files (Rummagene). Names were converted to human gene symbols, whatever the organism studied; row order is not kept.

Genes (15): FES, FURIN, ZBTB35, LCORL, IGF1R, HMGA2, CDKAL1, KCNAB1, FOXP1, STRBP, GNA12, KPNA4, ST3GAL3, HMG20A, MEI1
Column: GBB-24-e70042-s002.xlsx-Table_S1-Mapped_genes

Genes (29): CCDC24, FURIN, IFT80, ATP6V0B, UQCC2, ERBB3, ITPR3, TCF12, TRIM59, IP6K3, FES, AMZ1, SEMA6D, ARTN, HMGA1, RABGAP1, FOXP1, RC3H2, CENPW, SMC4, BAK1, STRBP, HYAL1, FUT2, TBX20, ZBTB6, GNA12, MEF2C, SMIM29
Column: GBB-24-e70042-s002.xlsx-Table_S3-GENE; GBB-24-e70042-s002.xlsx-Table_S3-SYMBOL

Genes (80): FURIN, BAK1, IP6K3, NIM1K, RANGAP1, ISL2, MAN2A2, UNC45A, ATP6V0B, RPS18, IPO13, TAPBP, CYP26C1, ZBTB26, MEI1, PMM1, FAM184B, LINGO1, LEMD2, TNKS2, MCHR1, BTAF1, NDUFA6, DCAF16, NAGA, XPNPEP3, TSPAN3, IGF2, RPS10, CCDC134, GRM4, SNU13, TMEM267, HMG20A, BLTP3A, TH, SLC25A17, PEAK1, RABGAP1, RCN2, UQCC2, ANXA2R, SMDT1, CENPM, CIB2, ILRUN, LAP3, ETFA, CCDC24, FES, ST3GAL3, CSDC2, ZC3H7B, GNA12, SZT2, L3MBTL2, EP300, C5orf34, RCCD1, CYP2D6, LCORL, CHADL, TEF, TNFRSF13C, AMZ1, GDPGP1, ITPR3, CDKAL1, TNNI2, WBP2NL, DESI1, PSTPIP1, PHETA2, QDPR, SCAPER, CPEB3, ZBTB35, ARTN, MRTFA, POLR3H
Column: GBB-24-e70042-s002.xlsx-Table_S4-gene; GBB-24-e70042-s002.xlsx-Table_S4-symbol

Genes (23): ATP6V0B, RPS10, NUDT3, GDPGP1, SLC33A1, ST3GAL3, FURIN, MEF2C, MED8, RCCD1, TIE1, PLCH1, PPA2, SZT2, PTPRF, FES, IPO13, TMEM161B, CCDC24, MAN2A2, UNC45A, ARTN, HDDC3
Column: GBB-24-e70042-s002.xlsx-Table_S5-gene; GBB-24-e70042-s002.xlsx-Table_S5-symbol

Genes (18): UNC45A, KPNA4, GDPGP1, B3GALNT1, FURIN, TMEM161B, SMC4, IFT80, TRIM59, MEF2C, PPM1L, MAN2A2, HDDC3, RCCD1, FES, PLCH1, SPTSSB, SLC33A1
Column: GBB-24-e70042-s002.xlsx-Table_S6-gene; GBB-24-e70042-s002.xlsx-Table_S6-symbol

Genes (97): RCN2, CYP26C1, WBP2NL, CCDC134, FAM184B, CENPM, TH, B3GALNT1, CIB2, CHADL, CYP2D6, PEAK1, NDUFA6, MCHR1, CDKAL1, FES, ISL2, DESI1, MEF2C, PLCH1, KPNA4, BLTP3A, ILRUN, SCAPER, HMG20A, ITPR3, LINGO1, LAP3, ZC3H7B, MAN2A2, FURIN, PHETA2, RABGAP1, XPNPEP3, GNA12, SNU13, IFT80, SLC25A17, MRTFA, TRIM59, PMM1, TMEM267, TNNI2, PPA2, LCORL, ETFA, UQCC2, SPTSSB, C5orf34, TEF, QDPR, NUDT3, PPM1L, NAGA, GRM4, ATP6V0B, CCDC24, IP6K3, TNFRSF13C, RANGAP1, TAPBP, RCCD1, ZBTB26, SMC4, EP300, MEI1, LEMD2, MED8, TSPAN3, AMZ1, TNKS2, TMEM161B, IGF2, RPS10, PSTPIP1, UNC45A, TIE1, BAK1, SLC33A1, ST3GAL3, POLR3H, ARTN, SZT2, ANXA2R, GDPGP1, NIM1K, SMDT1, DCAF16, BTAF1, L3MBTL2, RPS18, ZBTB35, PTPRF, IPO13, HDDC3, CSDC2, CPEB3
Column: GBB-24-e70042-s002.xlsx-Table_S7-ensg; GBB-24-e70042-s002.xlsx-Table_S7-symbol; GBB-24-e70042-s002.xlsx-Table_S7-hgnc_symbol

Paper: PMC12640763
